Paper: PMC12066287
Gene lists read by software from the paper's tables and supplementary files (Rummagene). Names were converted to human gene symbols, whatever the organism studied; row order is not kept.

Column: fonc-15-1570193.nxml-Table_1-Class
Genes (10): HAT1 HDAC11 KAT2B KAT5 SIRT1 SIRT2 SIRT3 SIRT4 SIRT6 TAF1

Column: fonc-15-1570193.nxml-Table_2-Class
Genes (13): KDM4C KDM5A KDM5C KDM6A KDM7A KMT2A KMT2B KMT2C KMT2D PRMT6 SMYD2 SMYD3 SUV39H2
